Gene lists read by software from the paper's tables and supplementary files (Rummagene). Names were converted to human gene symbols, whatever the organism studied; row order is not kept.

Genes (2267): A1BG, A4GALT, AARD, ABCA1, ABCA2, ABCB1, ABCB4, ABCC8, ABCC9, ABCG1, ABCG2, ABCG4, ABI3BP, ABLIM2, ABLIM3, ABTB1, ABTB3, ACAD10, ACADL, ACAN, ACCS, ACE, ACHE, ACKR3, ACOXL, ACSL6, ACSM3, ACTA2, ACTN2, ACVRL1, ADAM12, ADAM19, ADAM23, ADAMTS10, ADAMTS12, ADAMTS14, ADAMTS17, ADAMTS18, ADAMTS19, ADAMTS2, ADAMTS5, ADAMTS7, ADAMTS8, ADAMTS9, ADAMTSL1, ADAMTSL3, ADAMTSL4, ADARB2, ADCK5, ADCY2, ADCY5, ADCYAP1R1, ADGRA1, ADGRA2, ADGRB1, ADGRB2, ADGRD1, ADGRD2, ADGRG1, ADGRG2, ADGRG6, ADHFE1, ADORA1, ADORA2A, ADRA1A, ADRA1B, ADRA1D, ADRA2A, ADRA2B, ADSS1, AFAP1L1, AFAP1L2, AFF2, AFF3, AGAP2, AGMAT, AGRN, AGTR1, AHNAK2, AHSG, AK4, AK5, AK7, AKR1C1, AKR1C2, AKR1C3, ALDH1A1, ALDH1A2, ALDH1A3, ALDH1L1, ALDH1L2, ALKAL1, ALKAL2, ALOX12B, ALOX15, ALOX5, ALOXE3, ALPK3, ALPL, ALS2CL, ALX4, AMBN, AMDHD1, AMDHD2, AMER2, AMER3, AMIGO2, AMPH, ANGPT1, ANK1, ANKDD1A, ANKRD24, ANKRD29, ANKRD31, ANKRD34B, ANKRD37, ANKRD63, ANKS1B, ANO1, ANO4, ANXA4, AP3B2, APBA1, APC2, APCDD1, APLN, APLP1, AQP4, AR, ARAP3, ARC, ARFGEF3, ARHGAP20, ARHGAP23, ARHGAP36, ARHGAP6, ARHGEF16, ARHGEF19, ARHGEF28, ARHGEF4, ARHGEF6, ARID3C, ARMH4, ARPP21, ART1, ART5, ARX, ASB2, ASCL1, ASCL4, ASIC1, ASIC2, ASPHD1, ASS1, ASTN1, ASTN2, ASXL3, ATG9B, ATOH1, ATOH8, ATP12A, ATP1A3, ATP1B1, ATP1B2, ATP2B2, ATP2B3, ATP4A, ATP6V1C2, ATP6V1E2, ATP8A2, ATP8B1, ATP8B3, AVPR1A, AVPR1B, AXIN2, AXL, B3GALT1, B3GALT5, B3GAT1, B3GAT2, B3GNT4, B4GALNT1, BAALC, BACE2, BACH2, BAHCC1, BAIAP3, BARX2, BATF3, BBC3, BCAN, BCL11B, BCL3, BDKRB2, BDNF, BEAN1, BEGAIN, BEND5, BEX5, BHLHE22, BHLHE23, BHLHE40, BHLHE41, BICDL1, BICDL2, BIK, BIN1, BLK, BLVRB, BMERB1, BMF, BMP3, BMP6, BMP8A, BMP8B, BNC1, BOC, BRINP2, BRME1, BSPRY, BTG2, BTNL9, C11orf87, C11orf96, C14orf132, C16orf86, C17orf67, C1QL1, C1QL2, C1QL4, C1QTNF1, C1QTNF2, C1orf226, C2CD4A, C2CD4B, C2CD4C, C2orf72, C2orf81, C3, C3AR1, C3orf70, C4orf36, C5, C6orf118, C6orf141, C7orf57, C8orf34, CA11, CA12, CA13, CA2, CA4, CA8, CABP1, CABP7, CACNA1A, CACNA1B, CACNA1C, CACNA1D, CACNA1E, CACNA1G, CACNA1H, CACNA1I, CACNA1S, CACNA2D2, CACNA2D3, CACNG4, CACNG5, CACNG7, CADM2, CADM3, CADPS, CALB1, CALB2, CALCB, CALCR, CALHM5, CALY, CAMK2B, CAMK2N2, CAMK4, CAMKV, CAPN6, CARMIL2, CARMIL3, CASKIN1, CASQ1, CASZ1, CAVIN1, CBFA2T3, CBLN1, CBLN2, CBR3, CBX7, CCBE1, CCDC110, CCDC160, CCDC177, CCDC184, CCDC191, CCDC61, CCDC62, CCDC78, CCDC85A, CCDC88B, CCK, CCKBR, CCM2L, CCNA1, CCND1, CCND2, CCNJL, CCNO, CCR10, CCR7, CD19, CD1D, CD22, CD24, CD34, CD40, CD44, CD70, CD72, CD82, CD8A, CDA, CDC20B, CDC42BPG, CDC42EP5, CDH1, CDH11, CDH12, CDH13, CDH15, CDH18, CDH20, CDH22, CDH23, CDH3, CDH4, CDH6, CDH8, CDHR1, CDHR2, CDK18, CDK5R2, CDK6, CDKL2, CDKN1C, CDX4, CEBPA, CELF3, CELF4, CELF5, CELSR3, CEMIP, CERKL, CFAP221, CFAP46, CFAP47, CFAP77, CFAP92, CHD5, CHGA, CHGB, CHN2, CHODL, CHP2, CHRD, CHRDL1, CHRDL2, CHRM3, CHRM4, CHRNA10, CHRNA3, CHRNA4, CHRNA7, CHST1, CHST13, CHST2, CHST6, CHST8, CHST9, CIMAP3, CIROZ, CITED1, CITED4, CLCN1, CLCN4, CLDN1, CLDN6, CLDN7, CLDND2, CLEC11A, CLEC4F, CLIC5, CLMB, CLMN, CLMP, CLSTN2, CLVS2, CLXN, CMBL, CMPK2, CMTM1, CNFN, CNIH2, CNIH3, CNKSR2, CNPY1, CNR1, CNTFR, CNTN1, CNTN3, CNTN4, CNTNAP1, CNTNAP2, COL12A1, COL13A1, COL14A1, COL15A1, COL19A1, COL1A1, COL21A1, COL22A1, COL23A1, COL24A1, COL25A1, COL26A1, COL27A1, COL4A3, COL4A4, COL4A6, COL5A1, COL5A3, COL6A5, COL6A6, COL8A1, COL9A3, COLEC12, COMMD3, COMP, CORO1A, CORO2A, CORO2B, CORO7, COX6B2, COXFA4L3, CPAMD8, CPEB1, CPED1, CPLX1, CPLX2, CPM, CPNE4, CPS1, CR1L, CR2, CRABP2, CRACD, CRACDL, CRACR2B, CRB2, CREG2, CRHR1, CRHR2, CRIP2, CRIP3, CRISPLD2, CRLF1, CRMP1, CRTAC1, CRYBG2, CRYM, CSDC2, CSGALNACT1, CSMD2, CSMD3, CSPG4, CTF1, CTNNA2, CTNND2, CTSF, CTSH, CTXN1, CUX2, CX3CL1, CXCL12, CXCL14, CXCL6, CXCR4, CXXC5, CYP1A1, CYP24A1, CYP26A1, CYP26B1, CYP27C1, CYP2E1, CYP2J2, CYP2S1, CYP4F22, CYP4X1, CYP7B1, CYRIA, CYS1, DAB1, DACH2, DAPK2, DBH, DBX2, DCDC2, DCHS1, DCLK1, DCLK3, DCST1, DDC, DDIT4, DDIT4L, DEF6, DEGS2, DENND2A, DEPTOR, DGAT2, DGKG, DGKI, DGKK, DHDH, DHRS2, DHRS3, DHX58, DIRAS2, DISP3, DKK1, DKK2, DKK3, DLG2, DLGAP1, DLGAP2, DLGAP3, DLK2, DLL1, DLL3, DLL4, DLX1, DLX3, DLX5, DMBX1, DMRT2, DMRT3, DMRTA1, DNAAF11, DNAAF3, DNAH11, DNAH3, DNAH6, DNAI3, DNAI4, DNAJC22, DNAJC5G, DNER, DNM1, DOC2A, DOCK10, DOCK11, DOCK8, DOK5, DPP4, DPYSL3, DPYSL4, DRAM1, DRAXIN, DRD2, DSCAM, DTX1, DTX4, DUSP23, DUSP26, DUSP4, DUSP5, DUSP6, DUSP8, DUSP9, DYNC1I1, DYSF, EBF1, EBF2, ECEL1, EDA, EDA2R, EDAR, EDIL3, EDNRB, EFCC1, EFEMP1, EFHD1, EFNA2, EFNA3, EFNA4, EFNB3, EFR3B, EGFL7, EGFLAM, EGFR, EGLN3, EGR2, EGR3, EGR4, EHD2, ELAVL2, ELAVL3, ELAVL4, ELFN1, ELFN2, ELK3, ELL3, ELMO1, ELMOD1, ELN, ELOVL7, EMILIN2, EML6, EMP1, EMX1, EMX2, EN1, ENAM, ENO2, ENPP1, ENPP2, ENPP6, ENTPD2, ENTREP1, ENTREP2, EOMES, EPAS1, EPB41L4A, EPB41L4B, EPCAM, EPHA1, EPHA3, EPHA6, EPHA8, EPHB1, EPHB2, EPHB6, EPHX2, ERBB3, ERBB4, ERG, ERICH5, ESAM, ESPN, ESR1, ESR2, ESRP2, ESRRB, ESRRG, ESX1, ETHE1, ETNPPL, ETS1, ETV4, ETV5, EVA1A, EVA1C, EVX1, EYA2, F12, F5, FA2H, FAAH, FAAH2, FABP6, FAM107A, FAM110C, FAM111A, FAM111B, FAM131B, FAM131C, FAM133A, FAM163A, FAM167A, FAM174B, FAM181B, FAM20C, FAM43B, FAM78A, FAM78B, FAM81A, FANCF, FAT3, FBLIM1, FBLL1, FBLN7, FBN3, FBXL16, FBXL7, FBXL8, FBXO2, FBXO27, FBXO32, FCER2, FCGBP, FCMR, FCN3, FCRLB, FEV, FEZ1, FEZF1, FGD3, FGD5, FGF10, FGF12, FGF13, FGF18, FGF19, FGF3, FGF5, FGF8, FGF9, FGFR3, FGFR4, FHAD1, FHDC1, FIBCD1, FIGNL2, FILIP1L, FKBP1B, FLRT1, FLRT2, FLT3, FMN1, FMNL1, FMO5, FN1, FNDC1, FNDC5, FOLH1, FOSL1, FOSL2, FOXA2, FOXA3, FOXB1, FOXC2, FOXF1, FOXL1, FOXL2NB, FOXN4, FOXO4, FRK, FRMD3, FRMD4B, FRMPD1, FRMPD4, FRRS1L, FRY, FSCN1, FST, FSTL4, FUT9, FXYD1, FXYD6, FXYD7, FZD10, G0S2, GAB3, GABBR2, GABRA2, GABRA3, GABRA4, GABRB2, GABRB3, GABRD, GABRE, GABRQ, GALNT12, GALNT14, GALNT16, GALNT3, GALNT9, GALNTL6, GAP43, GARNL3, GAS2, GAS6, GAS7, GASK1A, GBX1, GCGR, GCK, GCNT2, GCOM1, GDAP1L1, GDF10, GDF6, GDNF, GDPD5, GEM, GFI1, GFI1B, GFPT2, GFRA1, GFRA2, GGACT, GGTA1, GIPC3, GIPR, GJA5, GJA8, GJB2, GLB1L3, GLIS1, GLIS3, GLS2, GLUD2, GLYATL2, GMPR, GNAO1, GNAT1, GNB5, GNG2, GOLGA6L9, GOLGA7B, GOLGA8A, GPA33, GPC2, GPC3, GPM6A, GPM6B, GPR101, GPR12, GPR132, GPR137B, GPR149, GPR153, GPR158, GPR160, GPR176, GPR3, GPR37, GPR39, GPR4, GPR45, GPR50, GPR83, GPR88, GPRASP1, GPRIN3, GRAMD2B, GRB14, GREB1, GREM1, GREM2, GRHL3, GRIA2, GRIA3, GRIA4, GRID2, GRID2IP, GRIK1, GRIK2, GRIK3, GRIK4, GRIN1, GRIN2A, GRIN2B, GRIN2C, GRIN2D, GRIN3B, GRIP2, GRM2, GRM3, GRM4, GRM5, GRM8, GRP, GSG1L, GSN, GUCY1A2, GUCY1B1, GYPC, H1-5, H2BC11, H4C16, HAGHL, HAP1, HAPLN2, HAPLN3, HAS2, HCN1, HCN4, HCRTR1, HCRTR2, HDAC9, HECW1, HELT, HEPH, HERC5, HES2, HES4, HES5, HES6, HES7, HEYL, HHAT, HHIP, HHIPL2, HIC1, HID1, HLA-DOA, HLA-DRB5, HLF, HMCN1, HMGCLL1, HMOX1, HMX2, HOPX, HOXA1, HOXA13, HOXB2, HOXB4, HOXB5, HOXC10, HOXC11, HOXC12, HOXC4, HOXC5, HOXC6, HOXD1, HOXD12, HOXD3, HPCA, HPCAL4, HPGD, HPSE, HR, HRH1, HRH3, HRK, HS3ST1, HS3ST2, HS3ST4, HS3ST5, HS3ST6, HS6ST3, HSD11B2, HSD17B14, HSPA6, HSPG2, HTR1B, HTR1D, HTR1F, HTR2A, HTR2C, HTR3A, HTR6, HTR7, HTRA1, HTRA3, HVCN1, HYDIN, ICA1, ICAM5, IDH2, IDUA, IER5L, IFI16, IFI30, IFITM10, IGDCC3, IGF2, IGFBP3, IGFBP5, IGFBP6, IGFBP7, IGFBPL1, IGLON5, IGSF1, IGSF10, IGSF11, IGSF21, IGSF3, IGSF5, IGSF9, IHH, IKZF1, IKZF3, IL10RA, IL11, IL13RA2, IL15, IL16, IL17RB, IL17REL, IL18R1, IL1R1, IL1R2, IL1RAPL1, IL20RA, IL32, IL4I1, IL4R, IL6R, IL7, ILDR2, INA, INAFM1, INHBB, INKA1, INSC, INSM1, INSM2, INSRR, INSYN1, INSYN2A, INSYN2B, IQSEC3, IRAK3, IRF6, IRF8, IRX4, ISLR2, ISM1, ISM2, ITGA11, ITGA3, ITGA4, ITGA8, ITGA9, ITGAX, ITGB3, ITGB4, ITGB8, ITIH4, ITIH5, ITM2A, ITPKA, ITPR3, JAG1, JAG2, JAK3, JAKMIP1, JAKMIP2, JAKMIP3, JPH3, KALRN, KANK4, KAZN, KCNA1, KCNA2, KCNA3, KCNA4, KCNA6, KCNA7, KCNAB2, KCNB1, KCNB2, KCNC3, KCNC4, KCND2, KCND3, KCNE1, KCNF1, KCNG1, KCNG2, KCNH1, KCNH2, KCNH3, KCNH5, KCNH6, KCNH7, KCNIP1, KCNIP2, KCNIP3, KCNJ10, KCNJ12, KCNJ2, KCNJ3, KCNJ4, KCNJ6, KCNK10, KCNK12, KCNK13, KCNK15, KCNK2, KCNK3, KCNK6, KCNK9, KCNMA1, KCNMB4, KCNN1, KCNN2, KCNN3, KCNQ1, KCNQ2, KCNQ3, KCNQ4, KCNS3, KCNV1, KCTD12, KCTD8, KDR, KHDRBS3, KIAA0040, KIAA0319, KIAA1210, KIAA1217, KIAA1549L, KIF12, KIF17, KIF19, KIF1A, KIF21B, KIF26B, KIFC2, KIFC3, KIRREL2, KISS1R, KLF10, KLF14, KLF4, KLF8, KLF9, KLHDC8A, KLHL14, KLHL17, KLHL29, KLHL32, KLHL4, KLK1, KLK10, KLK4, KLK8, KLRG2, KNDC1, KREMEN2, KSR2, KY, L1CAM, L3MBTL4, LAIR1, LAMA1, LAMA2, LAMA3, LAMA4, LAMB3, LAMC3, LAMP3, LAMP5, LANCL3, LARGE2, LBH, LCN15, LDLRAD4, LEF1, LFNG, LGALS1, LGI1, LGI3, LHFPL3, LHX1, LHX2, LHX6, LHX8, LIMS2, LINGO1, LINGO3, LIPG, LIX1, LLGL2, LMCD1, LMF1, LMO1, LMO2, LMO3, LMO7, LMTK3, LMX1B, LOX, LOXL2, LPAR4, LPL, LRAT, LRATD1, LRFN2, LRMDA, LRP2, LRRC10B, LRRC15, LRRC17, LRRC2, LRRC26, LRRC32, LRRC38, LRRC3B, LRRC4, LRRC4B, LRRC4C, LRRC7, LRRC71, LRRC75A, LRRCC1, LRRN1, LRRTM1, LSAMP, LSR, LTBP4, LUZP2, LYNX1, LYPD3, LYPD6, LYPD6B, LZTS1, MAB21L3, MACROD2, MAFA, MAFB, MAFF, MAGEA11, MAGEA3, MAGEA6, MAGEB2, MAGEC2, MAGEH1, MAJIN, MAL2, MAMLD1, MAN1C1, MAN2C1, MAOA, MAOB, MAP2, MAP3K5, MAP4K1, MAP6, MAPK11, MAPK15, MAPK4, MARVELD3, MAT1A, MATK, MATN3, MBP, MCIDAS, MCOLN3, MCTP1, MDGA1, MDGA2, MEGF10, MEGF11, MEGF6, MEIS1, MEIS3, MEOX2, METRN, METTL27, MFGE8, MFNG, MFSD6, MGAT3, MGAT5B, MGLL, MICAL1, MICAL2, MIXL1, MLC1, MLKL, MLXIPL, MMD2, MMEL1, MMP11, MMP15, MMP17, MMP2, MMP28, MMP9, MOXD1, MPPED1, MRAP2, MRC2, MRO, MROH1, MSX1, MSX2, MT1X, MTMR7, MTNR1A, MTSS1, MTUS2, MXI1, MXRA5, MYADM, MYB, MYCL, MYCN, MYEOV, MYH11, MYL3, MYLK, MYO16, MYO3B, MYO5B, MYOD1, MYOM2, MYOM3, MYRF, MYRIP, MYT1, NALF1, NAP1L2, NAP1L3, NAV1, NAV2, NAV3, NCALD, NCAM2, NCAN, NDNF, NDRG1, NDRG4, NEBL, NECAB1, NECAB2, NEFH, NEFL, NEFM, NEGR1, NELL1, NELL2, NES, NEURL1, NEURL1B, NEUROD1, NEUROD2, NEUROG1, NEUROG2, NEUROG3, NEXMIF, NFASC, NFATC1, NFE2, NGEF, NGF, NGFR, NHLH2, NHS, NIBAN1, NID2, NIM1K, NIPSNAP3B, NKAIN1, NKAIN3, NKAIN4, NKD1, NKX1-2, NKX2-1, NKX2-2, NKX6-2, NLGN4X, NLRC4, NLRP6, NMNAT2, NMRK2, NMU, NMUR1, NMUR2, NOD2, NOG, NOL4, NOS1, NOS1AP, NOS2, NOTCH1, NOTUM, NOX5, NOXA1, NPAS1, NPAS2, NPAS3, NPBWR1, NPFFR2, NPL, NPNT, NPR3, NPTX1, NPTX2, NPTXR, NPY1R, NPY2R, NPY5R, NR0B1, NR2E1, NR5A1, NR5A2, NRARP, NRBP2, NRCAM, NRG1, NRG2, NRIP3, NRK, NRTN, NRXN1, NRXN2, NSG1, NT5E, NTF3, NTF4, NTM, NTN3, NTN4, NTNG1, NTNG2, NTRK1, NTRK2, NTRK3, NTSR1, NUDT7, NWD2, NXPH2, NXPH3, NXPH4, OAF, OAS1, OCA2, OGDHL, OLFM1, OLFM2, OLFM3, OLFML2A, OLFML2B, OLIG1, OLIG3, ONECUT1, ONECUT3, OPRD1, OPRK1, OR1F1, OR2W3, OSBPL10, OSBPL5, OSR1, OTOP2, OVOL2, OXGR1, OXTR, P2RX2, P2RY2, P4HA2, P4HA3, PACSIN1, PADI2, PADI3, PAK3, PAK5, PALM2AKAP2, PALM3, PAMR1, PAPPA, PAQR5, PAQR9, PARM1, PAX1, PAX2, PAX5, PAX7, PCBP3, PCDH1, PCDH10, PCDH11X, PCDH19, PCDH8, PCDHA1, PCDHA10, PCDHA11, PCDHAC1, PCDHAC2, PCDHB12, PCDHB2, PCDHB6, PCDHGB1, PCOLCE2, PCP4, PCSK2, PDE1B, PDE1C, PDE2A, PDE3A, PDE4A, PDE4B, PDE4C, PDE8B, PDGFA, PDGFB, PDGFD, PDGFRA, PDK1, PDK4, PDLIM4, PDZD4, PDZD7, PDZRN3, PDZRN4, PEAR1, PER3, PERM1, PGBD5, PGCKA1, PGGHG, PGM5, PGR, PHACTR1, PHACTR3, PHF21B, PHLDA2, PHLDA3, PHLDB2, PHLDB3, PHOSPHO1, PHYHIPL, PIANP, PID1, PIGZ, PIK3CD, PIK3IP1, PIK3R5, PIP5K1B, PIP5KL1, PITPNM3, PITX3, PIWIL4, PKHD1, PKIA, PKIB, PLA2G4A, PLA2G7, PLA2R1, PLAU, PLAUR, PLB1, PLCB2, PLCD1, PLCG2, PLCH2, PLCXD2, PLCXD3, PLD5, PLEKHA4, PLEKHA6, PLEKHD1, PLEKHG1, PLEKHG4, PLIN5, PLK5, PLLP, PLP1, PLPP2, PLPP4, PLPP7, PLPPR1, PLPPR3, PLPPR4, PLPPR5, PLXNA4, PLXNB1, PLXNB3, PLXNC1, PLXND1, PMEPA1, PNCK, PODXL2, POF1B, POM121L2, POMC, POU2F2, POU3F1, POU3F2, POU3F3, POU4F2, PPFIA2, PPFIA3, PPFIA4, PPFIBP2, PPL, PPM1J, PPM1N, PPP1R13L, PPP1R14C, PPP1R16B, PPP1R1A, PPP1R3G, PPP2R2B, PPP2R2C, PPP2R3A, PRAG1, PRAME, PRDM12, PRDM13, PRDM16, PRDM8, PRELP, PREX1, PREX2, PRICKLE2, PRIMA1, PRKCB, PRKCE, PRKCG, PRKCH, PRKCQ, PRKG2, PRKN, PRLR, PRMT8, PRODH, PROK2, PROKR1, PROX1, PRPH, PRR15, PRR16, PRR29, PRR35, PRR5L, PRRT2, PRRX1, PRSS12, PRSS22, PRSS35, PRSS56, PRTN3, PRUNE2, PSD, PSD2, PSD4, PTCHD1, PTCHD4, PTF1A, PTGER2, PTGER3, PTGER4, PTGES, PTGFR, PTGIS, PTGS1, PTH1R, PTH2, PTH2R, PTHLH, PTN, PTPN3, PTPN5, PTPRB, PTPRD, PTPRE, PTPRH, PTPRN, PTPRN2, PTPRO, PTPRU, PTPRZ1, PTX3, PVALB, PWWP3B, PXDN, PXYLP1, QPCT, QPRT, QRFPR, RAB11FIP4, RAB20, RAB26, RAB27B, RAB37, RAB38, RAB3B, RAB3IL1, RAB6D, RALYL, RAP1GAP, RARB, RASAL1, RASD2, RASGEF1C, RASGRF1, RASGRF2, RASGRP1, RASGRP2, RASL10A, RASL11B, RASSF2, RASSF4, RAX, RBFOX3, RBM24, RBP1, RBPMS2, RCAN2, RCOR2, RDH12, REEP6, RELN, REM1, RENBP, REPS2, RERG, RET, RFTN1, RFX6, RGCC, RGMA, RGS14, RGS16, RGS3, RGS4, RGS6, RGS7, RGS7BP, RGS9, RHBDL3, RHEBL1, RHOBTB1, RIC3, RILP, RIMBP2, RIMKLA, RIMS1, RIMS2, RIPK4, RIPOR2, RIPPLY2, RMI2, RNF125, RNF144A, RNF144B, RNF152, RNF180, RNF182, RNF207, ROBO2, ROPN1B, ROR1, ROR2, RORA, RORB, RPL3L, RPP25, RPRM, RPRML, RPS6KA2, RRAGD, RRAS, RSPO1, RSPO2, RSPO3, RTBDN, RTL9, RTN1, RTN2, RTN4R, RTN4RL1, RTN4RL2, RUBCNL, RUNDC3B, RUNX2, RUSF1, RXRG, RYR2, S100B, S1PR1, S1PR3, SALL3, SAMD12, SAMD14, SAMD3, SAMD5, SAPCD2, SARDH, SATB1, SAXO2, SAXO5, SBK1, SBK2, SCARA5, SCD5, SCG3, SCIN, SCN1B, SCN4A, SCN4B, SCN5A, SCN7A, SCN9A, SCNN1B, SCNN1G, SCRT1, SCRT2, SCUBE1, SCUBE2, SCUBE3, SDC1, SDK2, SDR16C5, SEC14L5, SEC16B, SEL1L3, SELENBP1, SELL, SEMA3B, SEMA3E, SEMA3F, SEMA4B, SEMA5B, SEMA6B, SEMA7A, SERINC2, SERINC5, SERPINE2, SERTM1, SEZ6L, SEZ6L2, SFN, SFRP4, SFRP5, SGCZ, SGPP2, SH2D3A, SH2D3C, SH2D5, SH3GL3, SH3PXD2B, SH3RF2, SH3RF3, SHANK1, SHANK2, SHC3, SHC4, SHD, SHF, SHH, SHISA3, SHISA7, SHISA8, SHISA9, SHISAL1, SHISAL2B, SIDT1, SIRT4, SIX2, SIX3, SIX6, SKAP1, SKIDA1, SKOR1, SLC12A5, SLC13A4, SLC13A5, SLC15A2, SLC16A12, SLC16A2, SLC16A6, SLC17A7, SLC17A8, SLC18A3, SLC1A1, SLC1A2, SLC1A6, SLC22A3, SLC22A31, SLC22A4, SLC24A2, SLC24A3, SLC24A4, SLC25A45, SLC25A48, SLC26A4, SLC26A5, SLC27A1, SLC27A6, SLC2A14, SLC2A3, SLC2A4, SLC30A10, SLC30A2, SLC30A3, SLC32A1, SLC35D3, SLC35F3, SLC38A3, SLC38A4, SLC43A1, SLC45A1, SLC4A4, SLC5A11, SLC5A5, SLC5A8, SLC60A1, SLC66A3, SLC67A1, SLC6A1, SLC6A12, SLC6A17, SLC6A2, SLC6A20, SLC6A6, SLC7A10, SLC7A8, SLC8A1, SLC8A2, SLC8A3, SLC9A2, SLC9A9, SLCO2A1, SLCO3A1, SLCO4C1, SLCO5A1, SLCO6A1, SLIT1, SLIT3, SLITRK1, SMIM43, SMOC2, SMTNL2, SNAI1, SNAI2, SNAI3, SNAP25, SNAP91, SNCA, SNCAIP, SNCB, SNED1, SNTB1, SNTG2, SNX22, SOCS2, SORBS1, SORCS1, SORCS2, SORCS3, SORL1, SOWAHA, SOWAHB, SOWAHC, SOX11, SOX13, SOX14, SOX21, SOX3, SOX8, SP5, SP6, SP8, SPAG17, SPAG6, SPHK1, SPINK2, SPINT1, SPINT2, SPMIP5, SPNS2, SPOCK1, SPOCK3, SPON1, SPP1, SPRR2F, SPRY4, SPSB4, SPTBN4, SPTLC3, SPTSSB, SRCIN1, SRPX, SRPX2, SRRM3, SSH3, SST, SSTR1, SSTR2, SSTR5, ST14, ST3GAL1, ST6GAL1, ST6GAL2, ST6GALNAC5, ST8SIA1, ST8SIA2, ST8SIA5, ST8SIA6, STAC, STAC2, STAG3, STARD8, STAT4, STC1, STC2, STK32A, STK32B, STMN2, STON1, STRA6, STUM, STX11, STX1B, STXBP1, STXBP5L, STXBP6, STYK1, SULF1, SULF2, SULT1C4, SULT2B1, SUSD4, SUSD5, SV2B, SV2C, SVEP1, SYBU, SYCE1L, SYK, SYN2, SYN3, SYNC, SYNDIG1, SYNE3, SYNGR3, SYNGR4, SYNM, SYNPO, SYNPO2, SYNPR, SYT13, SYT14, SYT16, SYT17, SYT2, SYT5, SYT6, SYT7, SYT9, SYTL2, SYTL3, SYTL4, TAC1, TACC2, TAFA2, TAFA3, TAFA4, TAL2, TBC1D30, TBX21, TBXAS1, TBXT, TC2N, TCAF2, TCEAL2, TCF24, TCF7L1, TCHH, TCP11L2, TDRD6, TEKT4, TENM1, TENM2, TENM4, TENT5C, TERT, TESC, TFAP2B, TFCP2L1, TGFA, TGFB1, TGFB2, TGM2, THBD, THBS1, THSD1, THSD4, THSD7A, THSD7B, TIAM2, TINCR, TIPE3, TJP3, TLCD3B, TLE2, TLE6, TLL1, TLL2, TLR5, TMBIM1, TMC3, TMC5, TMC8, TMCC3, TMEFF2, TMEM100, TMEM107, TMEM108, TMEM130, TMEM132B, TMEM132E, TMEM145, TMEM150C, TMEM151A, TMEM154, TMEM158, TMEM163, TMEM171, TMEM176B, TMEM178A, TMEM200A, TMEM215, TMEM229A, TMEM229B, TMEM233, TMEM255A, TMEM255B, TMEM266, TMEM35A, TMEM37, TMEM45B, TMEM47, TMEM52, TMEM54, TMEM59L, TMEM91, TMEM92, TMIE, TMOD1, TMOD2, TMPRSS2, TMSB15A, TNFAIP2, TNFAIP8, TNFRSF11B, TNFRSF13C, TNFRSF14, TNFRSF19, TNFSF9, TNNT1, TOX, TOX2, TOX3, TPD52L1, TPK1, TPO, TPPP, TPPP3, TRABD2A, TRAF1, TRAPPC6A, TRHDE, TRIL, TRIM29, TRIM36, TRIM43, TRIM47, TRIM54, TRIM58, TRIM6, TRIM67, TRIM7, TRIM9, TRMT9B, TRPA1, TRPC3, TRPC4, TRPC5, TRPC6, TRPM4, TRPV4, TSHZ2, TSLP, TSPAN11, TSPAN18, TTC29, TTLL13, TTLL6, TTPA, TTYH1, TUBA1A, TUBA4A, TUBB3, UAP1L1, UBE2L6, UBE2QL1, UCP1, UGT3A2, UNC13A, UNC5A, UNC5D, UNC79, UNC80, UNCX, UPK1A, URAD, USH1C, USH1G, UTF1, VAT1L, VDR, VEGFC, VGF, VGLL2, VGLL3, VGLL4, VIPR2, VSIG10L, VSIR, VSNL1, VSTM2A, VSTM2B, VSTM2L, VWA2, VWA5B2, VWC2, VWDE, WDR31, WIF1, WIPF3, WNT11, WNT16, WNT2, WNT2B, WNT3A, WNT4, WNT6, WNT7A, WNT7B, WNT8B, WNT9A, WNT9B, WSCD2, WT1, XK, XKRX, XYLT1, YPEL1, YPEL4, ZBTB16, ZBTB42, ZBTB7C, ZCCHC12, ZDHHC15, ZDHHC22, ZFYVE28, ZIC1, ZIC3, ZMAT1, ZMAT4, ZMYND15, ZNF114, ZNF334, ZNF365, ZNF385B, ZNF385C, ZNF385D, ZNF395, ZNF423, ZNF469, ZNF525, ZNF536, ZNF648, ZNF837, ZNF860
Column: 41586_2022_4598_MOESM6_ESM.xlsx-Fig_4f-RING1A_B_DKO_upreg; 41586_2022_4598_MOESM6_ESM.xlsx-Fig_4h-RING1A_B_DKO_upreg

Genes (1281): A1BG, A4GALT, AARD, ABAT, ABCA1, ABCA7, ABCB1, ABCG1, ABCG4, ABLIM3, ABTB3, ACADL, ACAN, ACCS, ACE2, ACHE, ACOXL, ACTA2, ACVRL1, ADAM12, ADAM19, ADAMTS12, ADAMTS17, ADAMTS18, ADAMTS7, ADAMTS8, ADAMTSL3, ADARB2, ADCY2, ADCY5, ADCYAP1, ADCYAP1R1, ADGRA1, ADGRB1, ADGRG1, ADGRG2, ADGRG6, ADGRL3, ADH1B, ADORA1, ADRA1A, ADRA1D, ADRA2A, AFAP1L2, AFF2, AGAP2, AGMAT, AGTR1, AK5, AKR1C3, ALDH16A1, ALDH1A1, ALDH1A2, ALDH1L2, ALOX5, ALPK3, ALPL, ALX4, AMOT, AMPD3, ANKRD34B, ANKRD63, ANO1, ANO4, ANXA1, APC2, AR, ARFGEF3, ARHGAP17, ARHGAP20, ARHGAP33, ARHGAP6, ARHGDIG, ARHGEF4, ARHGEF6, ARID3C, ARID5B, ARMCX4, ARMH4, ARPP21, ART5, ASB9, ASCL1, ASIC2, ASTN1, ASTN2, ATF7IP2, ATOSA, ATP1B2, ATP2B3, ATP6V1C2, ATP8A2, ATP8B1, B3GALT1, B3GALT5, B3GAT1, BAALC, BACH2, BAIAP3, BCAN, BCL11B, BCO2, BEGAIN, BEND5, BEX2, BEX5, BHLHE22, BHLHE41, BIK, BIN1, BLNK, BMERB1, BMP3, BMP5, BMP6, BMP8B, BNC1, BOC, BRINP2, BSPRY, C10orf67, C11orf96, C1QL4, C1QTNF1, C1QTNF2, C2CD4A, C3, C3AR1, C5AR1, C6orf141, C8orf34, CA12, CA2, CABP1, CABP7, CACNA1A, CACNA1B, CACNA1C, CACNA1D, CACNA1E, CACNA1G, CACNA1H, CACNA1I, CACNA2D2, CACNA2D3, CACNG7, CADM2, CADM3, CALB1, CALB2, CALHM5, CAMK1D, CAMK1G, CAMK2N2, CAMK4, CAPN6, CASP4, CASZ1, CBFA2T3, CBLN1, CBLN2, CBX7, CCBE1, CCDC149, CCDC184, CCDC61, CCDC78, CCDC85A, CCDC88B, CCKBR, CCNA1, CCND1, CD109, CD163L1, CD19, CD1D, CD24, CD34, CD44, CD70, CD79A, CDA, CDC42BPG, CDC42EP5, CDH1, CDH11, CDH13, CDH22, CDH23, CDH3, CDH4, CDH6, CDH8, CDHR1, CDHR5, CDK5R2, CDKN1A, CHD5, CHGA, CHGB, CHL1, CHRDL1, CHRDL2, CHRM3, CHRNA3, CHRNA4, CHRNB2, CHST1, CHST2, CHST6, CHST8, CHST9, CITED1, CLCN1, CLDN1, CLDN6, CLMP, CLSTN2, CLU, CLVS2, CMPK2, CMTM1, CNFN, CNIH3, CNKSR2, CNR1, CNTFR, CNTN3, CNTN4, CNTN5, CNTNAP2, COL12A1, COL13A1, COL15A1, COL21A1, COL22A1, COL25A1, COL4A3, COL4A4, COL5A1, COL6A3, COL6A6, COL8A1, COMMD3, CORO1A, CORO2A, CORO2B, CPAMD8, CPED1, CPLX2, CPM, CPNE4, CPPED1, CPQ, CPS1, CR2, CREBBP, CREG2, CRHR2, CRIP2, CRISPLD2, CRLF1, CRMP1, CRTAC1, CRYM, CSDC2, CSMD2, CSMD3, CSPG4, CTNND2, CUX2, CX3CL1, CXCL14, CXCR6, CYP24A1, CYP2J2, CYP2S1, CYP4F22, CYP4X1, CYP7B1, CYRIA, CYS1, DAB1, DACH2, DACT3, DBX2, DCC, DCDC2, DCLK1, DCLK3, DCT, DCX, DEF6, DGAT2, DGKG, DGKI, DGKK, DHDH, DHRS2, DHRS3, DIRAS2, DISP3, DKK1, DKK2, DLEC1, DLG3, DLGAP1, DLGAP2, DLL4, DLX3, DMBX1, DMRTA1, DMXL2, DNAAF11, DNAH1, DNER, DOCK10, DOK5, DPYD, DPYSL3, DPYSL4, DRAXIN, DRD2, DSCAML1, DSP, DTX4, DUSP6, DUSP8, EBF1, EBF2, ECEL1, EDA2R, EDIL3, EFEMP1, EFNA2, EFNA3, EGFLAM, EGR2, EHD2, ELAVL2, ELAVL3, ELFN1, ELFN2, ELOVL7, EMILIN2, EMP1, EMP2, EMX1, ENAM, ENDOD1, ENO2, ENPP2, EOMES, EPAS1, EPB41L4A, EPCAM, EPDR1, EPHA1, EPHA3, EPHB1, EPHB2, EPHB3, EPPK1, ERBB4, ERG, ESR1, ESRP2, ESRRB, ESX1, ETS1, EVA1A, EXPH5, F2RL1, F5, FA2H, FAAH, FAAH2, FAM111A, FAM111B, FAM131B, FAM133A, FAM167A, FAM181B, FAM43B, FAM78A, FAM78B, FAS, FAT3, FBN1, FBN3, FBXL16, FBXL7, FBXO2, FBXO27, FBXO32, FCER2, FEV, FEZ1, FGD5, FGF10, FGF13, FGF17, FGF5, FHAD1, FIBCD1, FILIP1, FILIP1L, FLI1, FLRT1, FLRT2, FLRT3, FMN1, FMNL1, FNDC1, FNDC5, FOLH1, FOSL1, FOXC2, FOXF1, FOXI3, FOXO4, FRAT1, FRK, FRMPD4, FSCN1, FSIP2, FST, FSTL4, FUT9, FXYD7, FZD10, G0S2, GAB3, GABBR2, GABRA1, GABRA2, GABRA3, GABRA4, GABRB2, GABRB3, GABRE, GABRG2, GABRQ, GALNT14, GALNT16, GALNTL6, GAP43, GAS2, GASK1A, GBP1, GBP2, GCA, GCGR, GCNA, GCOM1, GDF10, GFI1, GFRA2, GIPC3, GIPR, GJB2, GJC2, GLIS3, GLUD2, GLYATL2, GNAO1, GNG13, GNG2, GNG7, GPM6B, GPR101, GPR12, GPR158, GPR37, GPR50, GPR88, GPRC5B, GRAMD2B, GRIA1, GRIA3, GRIA4, GRIK2, GRIK3, GRIN1, GRIN2A, GRIN2B, GRIN2D, GRIN3B, GRIP2, GRM4, GRM8, GRP, GRPR, GSG1L, GYPC, H1-0, H2AC13, H2AC15, H2BC11, H3C6, HAGHL, HAPLN2, HAPLN3, HAS2, HCN4, HDAC9, HECW1, HEPH, HES2, HES5, HES7, HEYL, HHIP, HIVEP3, HMCN1, HMOX1, HNMT, HOXB2, HOXB5, HPSE, HR, HRH1, HRH3, HRNR, HS3ST2, HS3ST4, HS3ST6, HS6ST3, HSPG2, HTR1D, HTR2C, HTR7, HVCN1, IFI16, IFIH1, IFITM1, IGF2, IGLON5, IGSF1, IGSF10, IGSF11, IGSF21, IGSF9, IGSF9B, IKZF1, IKZF3, IL13RA2, IL1RAP, IL4R, IL6R, IL7, INA, INAFM1, INHBB, INPP5D, INSM1, INSYN2A, INSYN2B, IRF6, IRF8, IRX4, ISM1, ISM2, ITGA4, ITGA9, ITIH5, ITM2A, ITPR3, JAKMIP2, JAKMIP3, KALRN, KAZN, KCNA1, KCNA2, KCNA3, KCNA4, KCNA6, KCNA7, KCNAB2, KCNAB3, KCNB1, KCNB2, KCNC3, KCND2, KCND3, KCNF1, KCNH1, KCNH3, KCNH5, KCNH7, KCNH8, KCNIP2, KCNJ10, KCNJ4, KCNK10, KCNK13, KCNK2, KCNK9, KCNMA1, KCNN2, KCNN3, KCNQ1, KCNQ3, KCNS3, KCTD12, KCTD8, KDR, KHDRBS3, KIAA0040, KIAA1210, KIAA1217, KIAA1549L, KIF12, KIF1A, KIF26B, KIF5C, KISS1R, KLF8, KLHL31, KLHL4, KLK10, KLK14, KLK4, KNDC1, KREMEN2, KRTCAP3, L1CAM, LAMA3, LAMB3, LAMP5, LANCL3, LDAF1, LEF1, LGI3, LGR5, LHX1, LHX3, LINGO1, LINGO3, LIPG, LIPH, LITAF, LMO1, LMO2, LMO3, LMTK3, LPAR4, LPL, LRAT, LRATD1, LRATD2, LRFN5, LRP1, LRP1B, LRRC10B, LRRC26, LRRC32, LRRC38, LRRC4B, LRRN1, LRRN2, LRRTM1, LRRTM3, LRTM3, LSAMP, LSR, LTBP4, LUZP2, LYPD3, LYPD6B, LZTS1, MAB21L1, MAFA, MAFF, MAGEA10, MAGEA3, MAGEA6, MAGEB2, MAGEC1, MAGEC2, MAL2, MAML2, MAMLD1, MAN1C1, MAOA, MAOB, MAP1B, MAP2, MAP6, MAP7, MAP7D2, MAPK15, MARVELD3, MATK, MATN3, MBNL3, MBP, MCF2, MCOLN3, MCTP1, MDGA1, MDGA2, MECOM, MEGF10, MEGF6, MEIS3, MELTF, METRN, MFSD2A, MFSD6, MGLL, MICAL1, MICAL2, MLLT11, MMP10, MMP15, MMP16, MMP17, MMP2, MMP25, MN1, MOSMO, MPPED1, MRAS, MROH1, MTMR11, MTMR7, MUC1, MVP, MXI1, MXRA5, MYADM, MYCN, MYEF2, MYEOV, MYH11, MYO3A, MYOF, MYRIP, NALF1, NAP1L2, NAP1L3, NAT2, NAV2, NAV3, NCALD, NCAM1, NCAN, NCR3LG1, NDRG4, NEBL, NECAB2, NEFL, NEGR1, NELL1, NEURL1, NEURL1B, NEUROD2, NEUROD4, NEXMIF, NFASC, NGF, NGFR, NHLH2, NHS, NHSL1, NHSL2, NIBAN1, NKAIN1, NKAIN2, NKAIN3, NKD1, NKX1-2, NLGN4X, NLRC3, NLRC5, NLRP11, NMNAT2, NMUR2, NOD2, NOL4, NOS1, NOS1AP, NOTCH1, NOTUM, NOXO1, NPAS1, NPNT, NPTX2, NPTXR, NPY1R, NPY2R, NR0B1, NR5A1, NR5A2, NRCAM, NRG1, NRK, NRTN, NRXN1, NRXN2, NT5E, NTF3, NTM, NTNG1, NTNG2, NTRK1, NTRK2, NTRK3, NWD2, NXPH1, NXPH4, OLFM1, OLFML1, OLFML2A, OLFML2B, ONECUT3, OPRD1, OSBPL10, OSTN, OVOL2, OXGR1, P2RY1, P2RY2, PADI2, PADI3, PAK3, PAK5, PALM2AKAP2, PALS1, PAPPA, PAX2, PAX5, PAX7, PBLD, PCDH1, PCDH10, PCDH11X, PCDH19, PCDH20, PCSK2, PCYT1B, PDE10A, PDE1C, PDE2A, PDE3A, PDGFA, PDGFB, PDGFD, PDPR, PEG3, PEX5L, PGCKA1, PGR, PHACTR1, PHACTR3, PHEX, PHLDA2, PHLDB2, PIANP, PID1, PIK3R5, PITX3, PIWIL2, PKD1, PKHD1, PKIB, PLAU, PLCG2, PLCH2, PLCL1, PLCXD2, PLCXD3, PLD5, PLEKHA6, PLEKHG1, PLEKHG4, PLEKHG6, PLK5, PLLP, PLP1, PLPP7, PLPPR1, PLPPR3, PLPPR4, PLPPR5, PLXDC2, PLXNA2, PLXNA4, PLXNB1, PLXNB3, PLXNC1, PMEL, POF1B, POMC, POU2F2, POU3F1, POU4F2, PPFIA4, PPL, PPP1R14C, PPP1R3G, PPP2R2B, PRDM8, PREX1, PREX2, PRICKLE2, PRIMA1, PRKCB, PRKCQ, PRKG1, PRKG2, PROK2, PROKR1, PRR16, PRR35, PRR5L, PRRX1, PRSS12, PRSS8, PRTFDC1, PRUNE2, PSD2, PSG4, PTCHD1, PTF1A, PTGER3, PTGER4, PTGES, PTGFR, PTGS1, PTH1R, PTHLH, PTN, PTPN5, PTPRB, PTPRD, PTPRE, PTPRH, PTPRO, PTPRZ1, PWWP3B, QRFPR, RAB20, RAB26, RAB31, RAB3B, RAC2, RALYL, RARB, RASAL1, RASGEF1A, RASGRF1, RASGRF2, RASGRP2, RASSF6, RBFOX1, RBFOX3, RBM24, RBMS3, RCAN2, RDH12, RELN, REPS2, RET, RFPL4A, RFTN1, RFX6, RGL1, RGS4, RGS7BP, RGS9, RHBDL1, RIC3, RIMBP2, RINL, RNF144B, RNF152, RNF180, RNF182, RNF207, ROBO2, RORB, RPA4, RPL3L, RPRM, RPRML, RSPO1, RTL9, RTN1, RTN2, RTN4RL1, RTN4RL2, RUBCNL, RXRG, RYR2, RYR3, S100A16, SACK1B, SALL3, SAMD5, SATB1, SCG3, SCN1B, SCN3A, SCN4A, SCN4B, SCN5A, SCN7A, SCUBE1, SDR16C5, SEC16B, SELL, SEMA3F, SEMA3G, SEMA5A, SEMA5B, SEMA6B, SEPHS2, SERINC2, SERPINB2, SERPINB8, SERPINB9, SERPINE2, SERPING1, SERPINI1, SERTM1, SEZ6L, SEZ6L2, SFN, SFRP5, SGPP2, SH2D3A, SH2D3C, SH3RF3, SHANK1, SHANK2, SHISA3, SHISA7, SHISA8, SHISA9, SIDT1, SKOR1, SLC13A3, SLC17A7, SLC18A3, SLC1A2, SLC1A6, SLC22A3, SLC22A31, SLC24A3, SLC24A4, SLC27A6, SLC2A14, SLC2A3, SLC30A10, SLC30A3, SLC32A1, SLC34A3, SLC35D3, SLC35F3, SLC38A4, SLC52A3, SLC5A8, SLC60A1, SLC6A1, SLC6A17, SLC7A3, SLC8A1, SLC8A2, SLC9A2, SLC9A9, SLCO2A1, SLCO3A1, SLCO4C1, SLCO6A1, SLIT1, SLIT3, SMIM43, SMPD3, SNAI2, SNAP91, SNED1, SNN, SNTB1, SOCS1, SORBS1, SORCS1, SORCS2, SORCS3, SORL1, SOWAHB, SOX11, SOX21, SOX8, SP100, SP110, SP140L, SP6, SP9, SPANXN3, SPATA6L, SPHK1, SPINK5, SPINT1, SPINT2, SPOCK1, SPOCK3, SPRY4, SPSB3, SPTBN5, SPTLC3, SRPX, SRPX2, SSTR5, ST14, ST3GAL1, ST6GAL2, ST6GALNAC5, ST8SIA2, STARD8, STAT6, STC1, STK32B, STMN2, STUM, STX1B, STX3, STYK1, SV2B, SV2C, SVEP1, SYN3, SYNDIG1, SYNE1, SYNGR3, SYNPR, SYT15, SYT16, SYT17, SYT2, SYT6, SYT7, SYT9, SYTL1, SYTL2, SYTL3, TAC1, TAF5, TAFA2, TAFA3, TAFA4, TAL1, TAL2, TBC1D30, TBXT, TC2N, TCAF2, TCEAL2, TCF24, TCHH, TENM1, TENM2, TENM4, TENT5A, TGFA, TGFB1I1, THBD, THSD7B, TIMP3, TIPE3, TJP3, TLE2, TLL1, TLR4, TMC7, TMEFF2, TMEM100, TMEM108, TMEM132B, TMEM132D, TMEM132E, TMEM151A, TMEM158, TMEM163, TMEM169, TMEM178A, TMEM200A, TMEM200C, TMEM217, TMEM229A, TMEM255A, TMEM35A, TMEM47, TMEM51, TMEM59L, TMEM86A, TMEM92, TMOD1, TMPRSS2, TMSB15A, TNFRSF11B, TNFRSF25, TNFSF9, TNIK, TNMD, TNNT1, TNS1, TOX3, TP53I3, TPPP3, TPSG1, TRANK1, TRIM58, TRIM9, TRPA1, TRPC3, TRPC4, TRPC5, TRPC6, TSC2, TSHZ2, TSHZ3, TSLP, TSPAN11, TSSK3, TTPA, TTYH1, TUBA4A, TUBB3, UBE2QL1, UNC5A, UNC5C, UNC5D, UNC80, USH1C, USH1G, USH2A, UTF1, VAMP8, VASN, VAT1L, VCAN, VDR, VEGFC, VGLL2, VGLL3, VIT, VSNL1, VSTM2A, VSTM2B, VSTM2L, VWA5A, WDR44, WDR72, WIF1, WNT11, WNT2, WNT2B, WNT3A, WNT6, WNT7A, WNT7B, WNT9A, XK, ZBTB7C, ZDHHC15, ZFHX3, ZFPM1, ZIC3, ZMAT4, ZNF257, ZNF365, ZNF385C, ZNF385D, ZNF423, ZNF469, ZNF701, ZNF780B, ZNF860, ZSCAN18
Column: 41586_2022_4598_MOESM6_ESM.xlsx-Fig_4f-EED_KO_upreg

Genes (156): ABHD18, ACAT2, ADAM8, ADGRE2, AGAP4, AGAP5, AGAP6, AGAP9, AKR7L, ALS2CL, AMY2B, ANKRD36B, ARHGAP11B, ARHGEF2, ATG4C, ATP6V1C1, BNIPL, C2CD5, C3orf62, CARD14, CBLB, CCDC121, CCDC150, CCDC59, CCDC74B, CCNL2, CD46, CDH26, CDK5RAP3, CEACAM19, CEP95, CFAP44, CHAF1B, CNKSR1, COPS7A, CPA4, CSPP1, CXCL2, CXCL8, DECR1, DENND6A, DERL2, DNAJC2, DNAJC27, DRP2, DZIP1, EFEMP2, EMC2, EPN3, ERLIN1, ESYT3, EZH1, FAM107B, FTCDNL1, GADL1, GARNL3, GGCT, GOLGA6L10, GOLGA8B, GRK2, GSDMB, IL16, IL18BP, IMPDH1, ITIH4, KCNAB3, KCNMB3, KIF27, LCLAT1, LCMT1, LRRC37B, LSM14B, LTB4R, LTB4R2, MDM4, MMP14, MYH3, MYLK3, MYSM1, NEIL1, NOL8, NOL9, NPPB, NR4A3, PABPC1L, PAQR6, PDIA2, PDIA6, PELI1, PER3, PGGHG, PILRB, PMM2, PNISR, PNN, POLN, PPFIA4, PPIL1, PPIL4, PROZ, PUS7, QRICH2, RGL4, RHPN1, RNF8, RNPC3, RPL36A, RSRP1, SAMD4A, SBK1, SCNN1D, SEMA3G, SEMA4A, SLC25A27, SLC26A7, SPDYE6, STXBP1, SUV39H1, SYCP2, SYCP2L, SYNGAP1, TAF1D, TAGLN, TATDN1, TBC1D26, TBC1D7, TDRP, TEKT2, TERT, THBS3, TIGD7, TMCO6, TMEM130, TMEM150C, TPM2, TRPV1, TTC21A, TTF1, UBE2H, USP43, WNK4, YTHDC1, ZDHHC11, ZFP2, ZNF331, ZNF354A, ZNF404, ZNF432, ZNF502, ZNF550, ZNF577, ZNF582, ZNF658, ZNF692, ZNF75A, ZNF878
Column: 41586_2022_4598_MOESM6_ESM.xlsx-Fig_4f-NOL9_KD_downreg

Paper: PMC8986528 (part 5 of 7)
